Source: Rummagene, which extracts columns of genes from supplementary tables. Genes are given as human symbols even where the study used another organism, and not in the table's order.

Genes (9): ERCC2 PLP1 GLB1 TUBB4A HEXB RARS1 HEXA GJC2 POLR3A
Column: pone.0188869.s001.xlsx-S1_Table-Gene; pone.0188869.s003.xlsx-S3_Table-Gene
Caption: Detailed clinical and genetic information of the 119 patients recruited is provided in **S1 Table**  Detailed clinical and genetic information of the 119 HMD patients recruited.(XLSX)  Click here for additional data file

Genes (60): TCF4 MC2R SETBP1 GATA6 SMAD7 MOCOS DTNA MYO5B TXNL4A SERPINB7 PIEZO2 PIGN DSC2 CFAP53 DYM EPG5 LOXHD1 TNFRSF11A DSC3 NPC1 ATP5F1A ELP2 DCC SERPINB8 LAMA3 CCBE1 LAMA1 MC4R GNAL TGIF1 DSG4 SMAD4 TSHZ1 NDUFV2 ASXL3 MALT1 KCTD1 TAF4B NEDD4L RNF125 RAX RTTN MIB1 CTDP1 LMAN1 BCL2 RBBP8 TTR CYB5A DSG2 MAPRE2 ATP8B1 DSG1 IER3IP1 APCDD1 SMCHD1 SLC14A1 FECH AFG3L2 LPIN2
Column: pone.0188869.s008.xlsx-S8_Table-Unnamed_1
Caption: with immunodeficiency, growth abnormality, malformation, neurologic, cardiovascular, hematological, cutaneous, skeletal disorders, etc (Summarized in **S8 Table**)  The morbid genes affected in P119 with chromosomal 18q deletion.(XLSX)  Click here for additional data file

Paper: PMC5815574
